Paper: PMC11555840
Gene lists read by software from the paper's tables and supplementary files (Rummagene). Names were converted to human gene symbols, whatever the organism studied; row order is not kept.

Column: 13062_2024_565_MOESM1_ESM.docx-1-Gene
Genes (11): SNAI1 GAPDH BCL2 CALU PROM1 BAX VIM CDH2 SOX2 MYC CDH1
